Paper: PMC9425330
Gene lists read by software from the paper's tables and supplementary files (Rummagene). Names were converted to human gene symbols, whatever the organism studied; row order is not kept.

Column: 2021_279908_WANG_TABS1_SUPPL.xlsx-Genelist-Supplementary_Table_S1_Gene_list
Genes (424): ETV6, DNMT3A, MLH3, PTPN11, STAT6, APC, CDH1, PIK3R2, HDAC7, KLRK1, CDA, SLC7A8, BRCA1, YAP1, LMO1, ERCC3, TCF3, TLE4, B2M, ROS1, BCL2L1, CYP2D6, CDC73, BCL11B, CTNNB1, PHOX2B, FH, TRAF2, CCND3, SRC, MAFB, NSD2, GSTM1, MGA, CDKN1C, PTCH1, FIP1L1, KDR, NAT1, BRAF, CDKN2C, NRAS, PTPN13, SOX2, NF2, AXL, DOT1L, FBXW7, TGFBR2, DICER1, KLLN, UNC13D, GNA13, CDK4, FYN, STX11, KIR3DL2, SDHA, PRDM1, H1-4, KIR2DL4, CEBPA, MEN1, FGFR2, KLRC2, BIRC3, BCL2L2, NPM1, SUFU, TNFRSF19, BCL2L11, DDR2, PTEN, CDKN2B, ADH1B, DNM2, PBRM1, CKS1B, CTLA4, FGFR3, FLT4, TBX21, BCL2, ATR, BTG1, PTPN2, MET, MYCL, RAD51, CYP2C9, ACTB, KIF5B, ESR1, MCL1, FANCG, GSTT1, BRIP1, SRSF2, ID3, BTK, JAK3, XIAP, RARA, PRKCB, TSC1, RAF1, CDK12, PTPRO, NQO1, RAD21, PDK1, KDM5C, RECQL4, BCORL1, ABL2, FGFR1, IL7R, HBA1, FANCD2, SMC1A, RELN, NTRK3, KRAS, FLCN, PALB2, PIK3R1, TNFRSF17, SBDS, HNF1B, SMO, TNFRSF11A, HGF, ASXL3, IDH1, RHOA, MAP2K1, XPO1, BARD1, SH2D1A, BTG2, TEK, MALT1, BCR, FANCL, EML4, CD58, JAK1, TSC2, EGR1, TOP1, STAG2, TYMS, TUBB3, TCL1A, BCL6, CCND1, KMT2D, PHF6, SMC3, IRF8, TBL1XR1, PDGFRB, JUN, AP3B1, GATA1, SMARCA4, MTOR, PPP2R1A, IGF1R, NOTCH1, IDH2, JARID2, FANCF, ARID5B, KDM5A, CUX1, TPMT, VEGFA, MAP2K4, CCNE1, FANCE, RICTOR, TRAF3, MGMT, PTPN6, NF1, BCL10, NSD1, CXCR4, TLE1, FGFR4, PDCD1, CBL, MITF, GNA11, STXBP2, CALR, GNAQ, GATA3, REL, EWSR1, KMT2A, KMT2C, EBF1, ZRSR2, STIL, P2RY8, LYN, MSH3, TSHR, MSH2, MAF, KDM2B, KMT2B, CD74, ASXL1, IRF1, CDKN1B, NKX2-1, ERCC2, CTCF, CYP3A4, RET, CCR4, PTPN1, FLT3, CCND2, SERP2, MYCN, RAC3, AIP, CD22, ITPKB, CYLD, HRAS, SDHC, ERBB4, CSF1R, POU2AF1, MAP2K2, PIM1, CYP19A1, RAD50, SLC34A2, ETV1, AKT2, ERCC1, SMAD4, ZNF2, PRF1, FAT1, CDKN2A, ABCC2, PDE11A, EED, ATRX, PC, NTRK1, IKBKE, INPP5D, AXIN1, PDGFRA, SETBP1, ABL1, SF3B1, AKT3, CCT6B, SETD2, PAK3, DPYD, DUSP2, TRAF5, NCSTN, MPL, STAT3, NT5C2, SDHB, KIT, FAT4, PDCD1LG2, RB1, CIITA, LYST, TOP2A, SMAD2, POT1, RUNX1, PIK3CA, ERG, XRCC1, STMN1, PTPRD, SUZ12, ERCC4, CYP3A5, TTF1, MTHFR, IKZF2, CSF3R, HDAC4, ALDH2, VHL, PRKAR1A, GRIN2A, EPCAM, TEKT4, CREBBP, BRD4, MED12, AR, CDK10, AKT1, JAK2, ETV4, MUTYH, GSTP1, MLH1, FBXO11, GADD45B, MYC, MRE11, STAT5A, HNF1A, ALK, PMS2, MEF2B, MFHAS1, SMARCB1, CEP57, HSD3B1, HDAC2, HDAC1, KLRC1, ARHGAP26, ERBB3, GNAS, UGT1A1, STAT5B, U2AF1, PAX5, RRM1, ECT2L, MYD88, RASGEF1A, ABCB1, FANCC, HBA2, ERCC5, BTLA, IKZF3, WT1, TERT, FOXO1, BUB1B, POLE, BLM, CBLB, CD274, ARID2, XPC, EPHA3, SRY, MSH6, FANCA, FOXO3, NFKBIA, RUNX1T1, TMPRSS2, ERBB2, RPTOR, BMPR1A, PGR, BCOR, CDK8, BCL7A, ZAP70, SGK1, TNFAIP3, MDM4, FLT1, CHEK1, TET2, ETS1, DAXX, INPP4B, SMAD7, GATA2, TNFRSF14, CYP2A6, AURKA, EPHA2, TP63, EP300, NUP98, BAP1, TP53, CYP2B6, CD70, PMS1, CDK6, LEF1, ARID1A, AURKB, STK11, SDHD, EZH2, MDM2, EGFR, STT3A, MAP3K1, SPOP, DHFR, CYP2C19, NBN, NOTCH2, PAG1, MAP4K3, HBB, SDC4, BRCA2, IKZF1, PIK3CD, CHEK2, ATM

Column: 2021_279908_WANG_TABS1_SUPPL.xlsx-Genelist-Unnamed_1
Genes (472): MAP3K14, RHOA, CYP2D6, TNFRSF11A, CREBBP, BCL2L1, TEKT4, ALK, FYN, ETS1, KLRC2, PTPRO, TLE4, TNFRSF19, FAT4, POT1, BRCA2, CCND3, JAK2, ACTB, H1-4, PTEN, NOTCH1, DDX3X, NFKBIA, TOP2A, SLC34A2, WT1, DDX41, UGT1A1, VEGFA, ARID5B, CYLD, TP63, CYP2B6, MYH11, PTCH1, FANCF, TSC2, NUP98, NF2, MDM2, EED, ERCC2, FIP1L1, KIT, REL, MSH3, PTPN13, SH2B3, KIR2DL4, ECT2L, CBFB, RAD50, PTPN2, FOXO1, FANCC, RB1, DNMT3A, BRD4, KLLN, ZNF2, STMN1, CCND1, CYP3A4, EPHA3, BCORL1, TEK, BCL7A, TERT, RICTOR, CTNNB1, KRAS, XIAP, ATR, CYP19A1, MTHFR, STT3A, LAMP1, IL7R, P2RY8, PPM1D, PDK1, CBL, SYK, IDH1, BCL2L11, FANCA, HACE1, YAP1, PAX5, CHEK2, RUNX1T1, RECQL4, PHOX2B, BCL2, RRM1, CCR4, CKS1B, EGR1, MRE11, BIRC3, CD28, AURKA, PTPN1, ATM, B2M, PRKCB, ERBB2, TMPRSS2, NFKB2, CD79B, HDAC4, RARA, CDKN1B, AKT3, CCT6B, PIK3R2, HNF1A, IRF4, STK11, DTX1, KDM5C, SMC1A, GATA1, SERP2, AP3B1, ATRX, ERBB4, ASXL2, PBRM1, ZBTB7A, ARID1B, FBXO11, BRCA1, CTLA4, MAPK1, MSH2, SRSF2, KIR3DL2, ABCB1, PDGFRB, ERBB3, ERCC3, CIITA, SDHD, NFKBIE, PLCG2, CD22, MAP3K1, FLT1, KDM6A, HSD3B1, CD74, ETV4, FANCD2, HBA2, GSTP1, ALDH2, PMS2, GNA11, SOX2, ARHGAP26, MET, CD274, PIK3CA, PDCD1, ROS1, CD79A, CDKN1C, ID3, MUTYH, CDH1, CD58, TRAF2, DNMT3B, MEF2B, KLF2, CUX1, XRCC1, NBN, SRY, TBX21, VHL, AXL, NFKB1, ESR1, SLC7A8, SDC4, MCL1, SMO, TRAF5, RAB27A, ZRSR2, GNA13, BCL6, XPC, STAT5B, SH2D1A, CDKN2B, IKZF2, KDR, CHD8, MAF, FGFR2, FOXO3, FANCL, EZH2, BCR, MLH1, CCND2, PTPRD, CHEK1, DICER1, MAP2K1, PRF1, AR, EML4, PDCD1LG2, PML, CD83, JARID2, CBLB, LEF1, BRAF, INPP5D, SDHB, ERG, NOTCH2, EGFR, U2AF1, FANCG, GADD45B, HBB, ADH1B, HBA1, BCOR, EPCAM, ABL1, MAP2K2, BCL10, PGR, PIK3CD, SRP72, TBL1XR1, AKT2, STX11, NSD1, LMO2, MAP4K3, ETNK1, APC, TYMS, SPEN, CCNE1, MYD88, NTRK1, PIK3R1, TLE1, CDA, STAG2, CARD11, TPMT, KIF5B, TP53, BTLA, TTF1, DHX15, MYC, CTCF, ARID1A, ANKRD26, HDAC1, CDC73, LYN, NPM1, POLE, PDE11A, SGK1, DOT1L, UNC13D, GRIN2A, ETV1, BARD1, STAT5A, SPOP, TNFAIP3, TCF3, PDGFRA, TOP1, FLCN, MGMT, SETD2, KMT2A, TP73, STAT3, HDAC7, TAL1, TSC1, FAS, PTPN11, EP300, AXIN1, BAP1, PTPRK, MYCN, ASXL1, INPP4B, KLRC1, FGFR4, TSHR, CD70, EPHA2, RAC3, PRKAR1A, CYP2C9, HRAS, BRIP1, PC, NTRK3, CDKN2C, MALT1, STAT6, NKX2-1, GNAQ, SUZ12, CALR, MAFB, SBDS, TET2, CDK8, AKT1, CYP2C19, GNAS, FGFR1, MYCL, KMT2B, JAK1, BLM, AURKB, PRDM1, SMC3, LMO1, CDK10, BTK, CYP2A6, LYST, NF1, TGFBR2, RAD51, BCL2L2, TCL1A, SOCS1, HGF, SETBP1, RUNX3, SF3B1, ETV6, KDM5A, IDH2, SMAD4, PHF6, NAT1, GSTM1, KDM2B, DAXX, NSD2, ATG5, TRAF3, HDAC2, SRC, SUFU, BCL11B, STIL, RPTOR, RAD21, MITF, NRAS, CDK6, ERCC5, RASGEF1A, KLHL6, MLH3, FLT4, DUSP22, CYP3A5, MED12, JUN, GATA2, ASXL3, IRF1, PPP2R1A, PAK3, TNFRSF17, ITPKB, RET, MTOR, FH, MDM4, MPL, RELN, FAT1, MEN1, MFHAS1, SDHA, PALB2, DUSP2, SMAD7, KMT2C, CXCR4, IKBKE, IKZF1, RUNX1, DPYD, FGFR3, EBF1, FLT3, MAP2K4, SDHC, STXBP2, CDK4, DNM2, ABL2, PMS1, PIM1, MGA, KLRK1, KMT2D, AIP, SMARCB1, DHFR, CSF3R, SMAD2, GSTT1, GATA3, JAK3, POU2AF1, NT5C2, CDKN2A, CSF1R, NQO1, HNF1B, ZAP70, NCSTN, ECSIT, IGF1R, CEP57, CDK12, ERCC1, DDR2, FBXW7, BTG1, FANCE, MSH6, PAG1, SMARCA4, CEBPA, EWSR1, TNFRSF14, ABCC2, BUB1B, IRF8, ERCC4, BTG2, BMPR1A, TUBB3, RAF1, ARID2, PTPN6, BIRC5, XPO1, IKZF3

Column: 2021_279908_WANG_TABS3.xlsx-PCNSL-Gene
Genes (141): PBRM1, CIITA, CD79B, CDKN2C, CDK8, POU2AF1, ROS1, SDHD, EBF1, FAT1, PTEN, KLHL6, MED12, NOTCH2, IRF4, PTPN2, CD58, MTOR, KDR, BTK, TTF1, CARD11, IKZF1, DNMT3A, EP300, DPYD, MYC, ITPKB, TMPRSS2, PDE11A, DUSP2, SMC3, ACTB, SETBP1, TBL1XR1, LYN, FBXW7, FLT1, CDK4, FAT4, SMARCA4, SPEN, CDKN1B, ARID1B, RPTOR, CDKN2B, MCL1, EED, ARID2, CD70, H1-4, PRDM1, MYD88, KLRC1, SRC, ABL1, RUNX1, U2AF1, CD79A, JAK1, NSD1, AXIN1, BRCA2, SPOP, GNA13, BTG2, FLT3, KMT2C, SGK1, NUP98, PGR, PRKCB, TLE1, FH, NFKBIE, HDAC7, ASXL3, TP63, DDX3X, BCORL1, CDKN2A, GNAS, PALB2, BRCA1, MAP2K2, CCT6B, CHD8, TSHR, PTPN13, PAX5, CCND3, CXCR4, CUX1, SMC1A, DTX1, ETV1, PAK3, TP53, MET, BCL2, ANKRD26, STAG2, ERBB4, ETS1, KIT, UGT1A1, LYST, FOXO1, NFKBIA, FANCD2, CTLA4, GADD45B, BTG1, FANCA, B2M, AIP, TAL1, POLE, SETD2, RICTOR, ARID1A, CREBBP, CD22, SMAD2, CD274, PRKAR1A, PTPRO, STIL, KMT2D, PIM1, IDH1, PDCD1LG2, FLT4, TSC2, AKT3, PTPRD, ETV6, SOCS1, IKZF3, MEF2B, BCL6

Column: 2021_279908_WANG_TABS3.xlsx-V1-Gene
Genes (15): CDK8, CD58, CDKN2A, MYD88, ETV6, UGT1A1, ACTB, CD79B, IRF4, CDKN2B, PIM1, CBL, RICTOR, TRAF5, TBL1XR1

Column: 2021_279908_WANG_TABS3.xlsx-V2-Gene
Genes (20): DTX1, H1-4, FLT4, PIM1, IRF4, KLF2, SETBP1, BTG2, MYD88, NFKB1, RUNX1, GATA3, IRF8, MALT1, CDKN2A, DUSP2, BTG1, ETS1, ACTB, BCL2

Column: 2021_279908_WANG_TABS3.xlsx-V3-Gene
Genes (19): ARID1B, PLCG2, ETS1, IKZF3, RHOA, SOCS1, BTG2, NFKBIE, IRF4, FOXO1, DTX1, RB1, PIM1, NBN, FLT4, ARID2, AXL, CD79B, BRCA1

Column: 2021_279908_WANG_TABS3.xlsx-V4-Gene
Genes (20): CTCF, CDKN2B, PIM1, BTG2, CD79B, CDKN2A, BCL2, CARD11, SOCS1, KMT2D, TP53, MYC, IRF4, SRSF2, VEGFA, TRAF2, ETV6, EZH2, DUSP2, ATM

Column: 2021_279908_WANG_TABS3.xlsx-V5-Gene
Genes (26): CD79B, IRF4, BCL2, IRF8, SDHA, RPTOR, CDKN2A, KMT2D, MCL1, DUSP2, CD83, FGFR3, STAT3, NRAS, ETV6, MYD88, TBL1XR1, KDM2B, MYH11, PMS2, PIM1, MDM4, LMO2, ERBB3, BCL7A, MED12

Column: 2021_279908_WANG_TABS3.xlsx-V6-Gene
Genes (11): TBL1XR1, PIM1, KMT2D, BTG2, NF1, MYD88, DUSP2, KDM2B, CDKN2A, CD79B, FOXO1

Column: 2021_279908_WANG_TABS3.xlsx-V7-Gene
Genes (15): GADD45B, ETV6, PIM1, BTG2, MYD88, RAC3, ZRSR2, DUSP2, BCL2, IRF4, ETS1, CDKN2A, PRDM1, CDKN2B, CARD11

Column: 2021_279908_WANG_TABS3.xlsx-V8-Gene
Genes (16): DDR2, ATRX, DUSP2, BCOR, CDKN2B, TNFAIP3, FAT1, CDKN2A, DTX1, DNM2, MEF2B, CKS1B, PIM1, IRF4, ETV6, MED12

Column: 2021_279908_WANG_TABS3.xlsx-V9-Gene
Genes (9): SETBP1, BTG1, CDKN2A, KMT2D, CDKN1B, PRDM1, PIM1, RELN, CDKN2B

Column: 2021_279908_WANG_TABS3.xlsx-V10-Gene
Genes (29): TNFAIP3, CDKN2B, CD79B, DOT1L, NKX2-1, LMO2, PLCG2, POT1, PIM1, ERBB4, SMO, CDKN2A, MYD88, KMT2D, DUSP2, MET, ETV6, NFKBIE, MYC, CREBBP, IGLL5, ETS1, TP53, FGFR3, KMT2A, CDC73, FAT4, MEF2B, PTPRK

Column: 2021_279908_WANG_TABS3.xlsx-V11-Gene
Genes (18): EGR1, CDKN2A, BCOR, SF3B1, POLE, EPHA3, EP300, BTG1, MYD88, IRF4, IKZF3, BTG2, CDKN2B, FAT1, TCF3, CD79B, PIM1, FOXO1

Column: 2021_279908_WANG_TABS3.xlsx-V12-Gene
Genes (9): MAP2K1, FBXW7, MYD88, CDK6, CDKN2B, IRF4, CDKN2A, CD79B, AKT1

Column: 2021_279908_WANG_TABS3.xlsx-V13-Gene
Genes (13): BCL2, MEF2B, SOCS1, GADD45B, AXIN1, MED12, CIITA, ETV6, ACTB, CD79B, PIM1, MYD88, AXL

Column: 2021_279908_WANG_TABS3.xlsx-V14-Gene
Genes (10): PTPRO, JAK2, FAS, CYP2D6, TP53, NUP98, CIITA, FBXW7, NOTCH1, BRAF

Column: 2021_279908_WANG_TABS3.xlsx-V15-Gene
Genes (28): RAD21, UGT1A1, MCL1, CDKN1B, RB1, CKS1B, BCL2, EPHA3, H1-4, ACTB, BTG2, DTX1, BTG1, ETS1, SOCS1, GNAS, LYN, FLT1, FOXO1, KLF2, PIM1, FLT3, RUNX1, FANCF, IRF4, FBXW7, MYCN, RASGEF1A
